Paper: PMC12015135
Source: Rummagene, which extracts columns of genes from supplementary tables. Genes are given as human symbols even where the study used another organism, and not in the table's order.

Column: Table2.xlsx-All_data-Gene; Table2.xlsx-Exp_validated_upstream_kinases-Gene
Genes (425): AAK1 ABL1 ABL2 ACVR1 ACVR1B ACVR2A ACVR2B ACVRL1 AKT1 AKT2 AKT3 AMHR2 ANKK1 ARAF AURKA AURKB AURKC AXL BLK BMP2K BMPR1A BMPR1B BMPR2 BMX BRAF BRSK1 BRSK2 BTK BUB1 CAMK1 CAMK1D CAMK1G CAMK2A CAMK2B CAMK2D CAMK2G CAMK4 CAMKK1 CAMKK2 CDC42BPA CDC42BPB CDC42BPG CDK1 CDK10 CDK11A CDK11B CDK12 CDK13 CDK14 CDK15 CDK16 CDK17 CDK18 CDK19 CDK2 CDK3 CDK4 CDK5 CDK6 CDK7 CDK8 CDK9 CDKL1 CDKL2 CDKL5 CHEK1 CHUK CILK1 CIT CLK1 CLK2 CLK3 CLK4 CSF1R CSK CSNK1A1 CSNK1A1L CSNK1D CSNK1E CSNK1G1 CSNK1G2 CSNK1G3 CSNK2A1 CSNK2A2 CSNK2A3 DAPK1 DAPK2 DAPK3 DCLK1 DCLK2 DCLK3 DDR1 DDR2 DMPK DYRK1A DYRK1B DYRK2 DYRK3 DYRK4 EGFR EIF2AK1 EIF2AK2 EIF2AK3 EIF2AK4 EPHA1 EPHA10 EPHA2 EPHA3 EPHA4 EPHA5 EPHA6 EPHA7 EPHA8 EPHB1 EPHB2 EPHB3 EPHB4 ERBB2 ERBB3 ERBB4 ERN1 ERN2 FER FES FGFR1 FGFR2 FGFR3 FGFR4 FGR FLT1 FLT3 FLT4 FRK FYN GAK GRK1 GRK2 GRK3 GRK4 GRK5 GRK6 GRK7 GSK3A GSK3B GUCY2C GUCY2D GUCY2F HCK HIPK1 HIPK2 HIPK3 HIPK4 HUNK IGF1R IKBKB IKBKE ILK INSR INSRR IRAK1 IRAK2 IRAK3 IRAK4 ITK JAK1 JAK2 JAK3 KALRN KDR KIT KSR1 KSR2 LATS1 LATS2 LCK LIMK1 LIMK2 LMTK1 LMTK2 LMTK3 LRRK1 LRRK2 LTK LYN MAP2K1 MAP2K2 MAP2K3 MAP2K4 MAP2K5 MAP2K6 MAP2K7 MAP3K1 MAP3K10 MAP3K11 MAP3K12 MAP3K13 MAP3K14 MAP3K15 MAP3K19 MAP3K2 MAP3K20 MAP3K21 MAP3K3 MAP3K5 MAP3K6 MAP3K7 MAP3K8 MAP4K1 MAP4K2 MAP4K3 MAP4K4 MAP4K5 MAPK1 MAPK10 MAPK11 MAPK12 MAPK13 MAPK14 MAPK15 MAPK3 MAPK4 MAPK6 MAPK7 MAPK8 MAPK9 MAPKAPK2 MAPKAPK3 MAPKAPK5 MARK1 MARK2 MARK3 MARK4 MAST1 MAST2 MAST3 MAST4 MASTL MATK MELK MERTK MET MINK1 MKNK1 MKNK2 MOK MST1R MYLK MYLK2 MYLK3 MYO3A MYO3B NEK1 NEK11 NEK2 NEK3 NEK4 NEK5 NEK6 NEK7 NEK8 NEK9 NLK NPR1 NPR2 NRBP1 NRBP2 NRK NTRK1 NTRK2 NTRK3 NUAK1 NUAK2 OBSCN OXSR1 PAK1 PAK2 PAK3 PAK4 PAK5 PAK6 PASK PDGFRA PDGFRB PDIK1L PDK1 PDPK1 PEAK1 PHKG1 PHKG2 PIM1 PIM2 PIM3 PKMYT1 PKN1 PKN2 PKN3 PLK1 PLK2 PLK3 PLK4 PNCK PRAG1 PRKAA1 PRKAA2 PRKACA PRKACB PRKACG PRKCA PRKCB PRKCD PRKCE PRKCG PRKCH PRKCI PRKCQ PRKCZ PRKD1 PRKD2 PRKD3 PRKG1 PRKG2 PRKX PRP4K PTK2 PTK2B PTK6 RAF1 RIPK1 RIPK2 RIPK3 RIPK4 RNASEL ROCK1 ROCK2 ROR1 ROR2 RPS6KA1 RPS6KA2 RPS6KA3 RPS6KA4 RPS6KA5 RPS6KA6 RPS6KB1 RPS6KB2 RPS6KC1 RPS6KL1 SBK3 SCYL1 SCYL2 SCYL3 SGK1 SGK2 SGK3 SIK1 SIK2 SIK3 SLK SNRK SPEG SRC SRMS SRPK1 SRPK2 SRPK3 STK10 STK11 STK17A STK17B STK24 STK25 STK26 STK3 STK31 STK32A STK32B STK32C STK35 STK36 STK38 STK38L STK39 STK4 STRADA STRADB SYK TAOK1 TAOK2 TAOK3 TBK1 TEC TEK TESK1 TESK2 TGFBR1 TGFBR2 TIE1 TLK1 TLK2 TNIK TNK1 TNK2 TRIB2 TRIB3 TRIO TSSK4 TTBK1 TTBK2 TXK TYK2 TYRO3 ULK1 ULK2 ULK3 ULK4 VRK1 VRK2 VRK3 WEE1 WEE2 WNK1 WNK2 WNK3 WNK4 YES1 ZAP70

Column: Table2.xlsx-Filtered_cutoff-Gene
Genes (413): AAK1 ABL1 ABL2 ACVR1B ACVR2B ACVRL1 AKT1 AKT2 AKT3 ANKK1 ARAF AURKA AURKB AURKC AXL BLK BMP2K BMPR1A BMPR1B BMPR2 BMX BRAF BRSK1 BRSK2 BTK BUB1 CAMK1 CAMK1D CAMK2A CAMK2B CAMK2D CAMK2G CAMK4 CAMKK1 CAMKK2 CDC42BPA CDC42BPB CDC42BPG CDK1 CDK10 CDK11A CDK11B CDK12 CDK13 CDK14 CDK15 CDK16 CDK17 CDK18 CDK19 CDK2 CDK3 CDK5 CDK6 CDK7 CDK8 CDK9 CDKL1 CDKL2 CDKL5 CHEK1 CHUK CILK1 CIT CLK1 CLK2 CLK3 CLK4 CSF1R CSK CSNK1A1 CSNK1D CSNK1E CSNK1G1 CSNK1G2 CSNK1G3 CSNK2A1 CSNK2A2 CSNK2A3 DAPK1 DAPK2 DAPK3 DCLK1 DCLK2 DCLK3 DDR1 DDR2 DMPK DYRK1A DYRK1B DYRK2 DYRK3 DYRK4 EGFR EIF2AK1 EIF2AK2 EIF2AK3 EIF2AK4 EPHA1 EPHA10 EPHA2 EPHA3 EPHA4 EPHA5 EPHA6 EPHA7 EPHA8 EPHB1 EPHB2 EPHB3 EPHB4 ERBB2 ERBB3 ERBB4 ERN1 ERN2 FER FES FGFR1 FGFR2 FGFR3 FGFR4 FGR FLT1 FLT3 FLT4 FRK FYN GAK GRK1 GRK2 GRK3 GRK4 GRK5 GRK6 GSK3A GSK3B GUCY2C GUCY2D GUCY2F HCK HIPK1 HIPK2 HIPK3 HIPK4 HUNK IGF1R IKBKB IKBKE ILK INSR INSRR IRAK1 IRAK2 IRAK3 IRAK4 ITK JAK1 JAK2 JAK3 KALRN KDR KIT KSR1 KSR2 LATS1 LATS2 LCK LIMK1 LIMK2 LMTK1 LMTK2 LMTK3 LRRK1 LRRK2 LTK LYN MAP2K1 MAP2K2 MAP2K3 MAP2K4 MAP2K5 MAP2K6 MAP2K7 MAP3K1 MAP3K10 MAP3K11 MAP3K12 MAP3K13 MAP3K14 MAP3K15 MAP3K19 MAP3K2 MAP3K20 MAP3K21 MAP3K3 MAP3K5 MAP3K6 MAP3K7 MAP3K8 MAP4K1 MAP4K2 MAP4K3 MAP4K4 MAP4K5 MAPK1 MAPK10 MAPK11 MAPK12 MAPK13 MAPK14 MAPK15 MAPK3 MAPK4 MAPK6 MAPK7 MAPK8 MAPK9 MAPKAPK2 MAPKAPK3 MAPKAPK5 MARK1 MARK2 MARK3 MARK4 MAST1 MAST2 MAST3 MAST4 MASTL MATK MELK MERTK MET MINK1 MKNK1 MKNK2 MOK MST1R MYLK MYLK3 MYO3A MYO3B NEK1 NEK11 NEK2 NEK3 NEK4 NEK5 NEK6 NEK7 NEK8 NEK9 NLK NPR1 NPR2 NRBP1 NRBP2 NRK NTRK1 NTRK2 NTRK3 NUAK1 NUAK2 OBSCN OXSR1 PAK1 PAK2 PAK3 PAK4 PAK5 PAK6 PASK PDGFRA PDGFRB PDIK1L PDK1 PDPK1 PEAK1 PHKG1 PHKG2 PIM1 PIM2 PKMYT1 PKN1 PKN2 PKN3 PLK1 PLK2 PLK3 PLK4 PNCK PRAG1 PRKAA1 PRKAA2 PRKACA PRKACB PRKACG PRKCA PRKCB PRKCD PRKCE PRKCG PRKCH PRKCI PRKCQ PRKCZ PRKD1 PRKD2 PRKD3 PRKG1 PRKG2 PRKX PRP4K PTK2 PTK2B PTK6 RAF1 RIPK1 RIPK2 RIPK3 RIPK4 RNASEL ROCK1 ROCK2 ROR1 ROR2 RPS6KA1 RPS6KA2 RPS6KA3 RPS6KA4 RPS6KA5 RPS6KA6 RPS6KB1 RPS6KB2 RPS6KC1 RPS6KL1 SCYL1 SCYL2 SCYL3 SGK1 SGK2 SGK3 SIK1 SIK2 SIK3 SLK SNRK SPEG SRC SRMS SRPK1 SRPK2 SRPK3 STK10 STK11 STK17A STK17B STK24 STK25 STK26 STK3 STK31 STK32A STK32B STK32C STK35 STK36 STK38 STK38L STK39 STK4 STRADA STRADB SYK TAOK1 TAOK2 TAOK3 TBK1 TEC TEK TESK1 TESK2 TGFBR1 TGFBR2 TIE1 TLK1 TLK2 TNIK TNK1 TNK2 TRIB2 TRIO TSSK4 TTBK1 TTBK2 TXK TYK2 TYRO3 ULK1 ULK2 ULK3 ULK4 VRK1 VRK2 VRK3 WEE1 WNK1 WNK2 WNK3 WNK4 YES1 ZAP70

Column: Table2.xlsx-Unique_phosphosites-Gene
Genes (326): AAK1 ABL2 ACVR1B ACVR2B ACVRL1 ANKK1 ARAF AURKA AURKB AXL BLK BMP2K BMPR2 BMX BRAF BRSK1 BRSK2 BTK BUB1 CAMK1 CAMK1D CAMK2B CAMK2G CAMK4 CAMKK1 CAMKK2 CDC42BPA CDC42BPB CDC42BPG CDK1 CDK10 CDK11A CDK11B CDK12 CDK13 CDK14 CDK15 CDK16 CDK17 CDK18 CDK19 CDK2 CDK5 CDK6 CDK7 CDK8 CDK9 CDKL5 CHEK1 CHUK CILK1 CIT CLK2 CLK3 CSF1R CSNK1A1 CSNK1D CSNK1E CSNK1G1 CSNK1G2 CSNK1G3 CSNK2A1 DAPK1 DAPK2 DAPK3 DCLK1 DCLK2 DCLK3 DDR1 DMPK DYRK1A DYRK1B DYRK2 DYRK3 EGFR EIF2AK1 EIF2AK2 EIF2AK3 EIF2AK4 EPHA1 EPHA2 EPHA5 EPHA7 EPHB1 EPHB2 EPHB3 EPHB4 ERBB2 ERBB3 ERBB4 FGR FLT1 FLT3 FRK FYN GAK GRK1 GRK2 GRK3 GRK5 GRK6 GSK3A GUCY2C HCK HIPK1 HIPK2 HIPK3 HIPK4 HUNK IGF1R IKBKB IKBKE ILK INSR IRAK1 IRAK2 IRAK3 IRAK4 ITK JAK1 JAK2 KALRN KIT KSR1 KSR2 LATS1 LATS2 LCK LIMK1 LIMK2 LMTK2 LRRK1 LRRK2 LYN MAP2K1 MAP2K2 MAP2K3 MAP2K4 MAP2K5 MAP2K6 MAP2K7 MAP3K1 MAP3K10 MAP3K11 MAP3K12 MAP3K13 MAP3K14 MAP3K15 MAP3K19 MAP3K2 MAP3K20 MAP3K21 MAP3K3 MAP3K5 MAP3K6 MAP3K7 MAP4K1 MAP4K2 MAP4K3 MAP4K4 MAP4K5 MAPK1 MAPK10 MAPK11 MAPK12 MAPK14 MAPK15 MAPK3 MAPK4 MAPK6 MAPK7 MAPK8 MAPK9 MAPKAPK2 MAPKAPK3 MAPKAPK5 MARK1 MARK2 MARK3 MARK4 MAST1 MAST2 MAST3 MAST4 MASTL MATK MELK MINK1 MKNK1 MOK MYLK MYLK3 MYO3A MYO3B NEK1 NEK11 NEK2 NEK3 NEK4 NEK5 NEK6 NEK7 NEK9 NLK NPR1 NPR2 NRBP1 NRK NUAK1 NUAK2 OBSCN OXSR1 PAK1 PAK2 PAK3 PAK4 PAK5 PAK6 PASK PDGFRA PDGFRB PDK1 PDPK1 PEAK1 PKMYT1 PKN2 PKN3 PLK1 PLK2 PLK3 PLK4 PRAG1 PRKAA1 PRKAA2 PRKACA PRKACB PRKCA PRKCB PRKCD PRKCE PRKCG PRKCH PRKCI PRKCQ PRKCZ PRKD1 PRKD2 PRKG1 PRKG2 PRP4K PTK2B RAF1 RIPK1 RIPK2 RIPK3 RIPK4 RNASEL ROCK1 ROCK2 RPS6KA1 RPS6KA2 RPS6KA3 RPS6KA4 RPS6KA5 RPS6KB1 RPS6KB2 RPS6KC1 SCYL2 SCYL3 SGK3 SIK1 SIK2 SIK3 SLK SNRK SPEG SRC SRPK1 SRPK2 STK10 STK11 STK17A STK17B STK24 STK25 STK26 STK3 STK31 STK32C STK35 STK36 STK39 STK4 STRADA STRADB SYK TAOK1 TAOK2 TAOK3 TEC TESK1 TESK2 TGFBR1 TGFBR2 TLK1 TLK2 TNIK TNK2 TRIO TTBK1 TTBK2 TYK2 TYRO3 ULK1 ULK2 ULK3 ULK4 VRK1 VRK2 VRK3 WEE1 WNK1 WNK2 WNK3 WNK4 YES1

Column: Table2.xlsx-Exp_validated_upstream_kinases-Upstreamkinase
Genes (208): ABL1 AKT1 AKT2 AKT3 ATM ATR AURKA AURKB AXL BLVRA BMX BRAF BRSK1 BUB1 CAMK1 CAMK2A CAMK2B CAMK2D CAMK2G CAMK4 CAMKK1 CAMKK2 CDK1 CDK12 CDK15 CDK19 CDK2 CDK20 CDK5 CDK7 CDK9 CDKL5 CHEK1 CHEK2 CHUK CILK1 CSF1R CSK CSNK1A1 CSNK1E CSNK1G2 CSNK2A1 DAPK1 DAPK2 DAPK3 DDR1 DYRK1A DYRK1B DYRK2 DYRK4 EGFR EIF2AK2 EPHA2 EPHA3 EPHA4 EPHB3 ERBB2 ERBB4 ERN1 FER FES FGFR1 FGFR2 FGFR3 FGFR4 FGR FLT1 FLT3 FLT4 FYN GRK4 GRK5 GRK6 GSK3A GSK3B HCK HIPK2 IGF1R IKBKE ILK INSR IRAK1 IRAK4 ITK JAK1 JAK2 JAK3 KDR KIT LATS1 LCK LRRK2 LYN MAP2K1 MAP2K3 MAP2K4 MAP2K5 MAP2K6 MAP2K7 MAP3K1 MAP3K11 MAP3K14 MAP3K5 MAP3K6 MAP3K7 MAP3K8 MAP4K1 MAP4K3 MAPK1 MAPK11 MAPK12 MAPK14 MAPK15 MAPK3 MAPK6 MAPK7 MAPKAPK2 MAPKAPK5 MARK3 MATK MELK MERTK MET MINK1 MTOR MYO3A NEK2 NEK3 NEK6 NEK9 NTRK1 NTRK2 NUAK2 PAK1 PAK2 PAK4 PAK5 PBK PDGFRA PDGFRB PDPK1 PGK1 PIK3C2A PIK3CA PIM1 PKD1 PKMYT1 PLK1 PLK3 PLK4 PRKAA1 PRKAA2 PRKACA PRKCA PRKCB PRKCD PRKCE PRKCH PRKCI PRKCQ PRKCZ PRKD1 PRKD2 PRKG1 PTK6 RAF1 RET RIPK1 RIPK2 RIPK3 ROCK1 ROCK2 ROR1 RPS6KA1 RPS6KA2 RPS6KA3 RPS6KA5 RPS6KA6 RPS6KB1 SGK1 SIK2 SRC SRMS SRPK1 STK11 STK24 STK3 STK38 STK38L STK4 SYK TAOK2 TBK1 TEK TGFBR2 TLK1 TNK2 TXK TYK2 ULK1 ULK3 VRK1 WEE1 WNK1 WNK2 WNK4 YES1 ZAP70

Column: Table2.xlsx-Unique_upstream_kinases-Gene
Genes (82): BUB1 CDK1 CDK13 CDK16 CDK2 CDK9 CHEK1 CHUK CSNK1E DAPK1 DAPK2 DYRK1A EGFR EPHA2 ERBB3 FGR FYN GRK2 HCK HIPK2 ILK KALRN LATS1 LATS2 LCK LIMK2 LMTK2 LYN MAP2K1 MAP2K4 MAP3K11 MAP3K5 MAP3K6 MAP4K1 MAPK12 MAPK7 MARK2 MASTL MKNK2 MYLK NUAK1 OXSR1 PAK1 PAK2 PAK4 PAK5 PAK6 PDK1 PDPK1 PKMYT1 PLK1 PRKAA1 PRKAA2 PRKACA PRKCE PRKCQ PRKD1 PRKD2 PTK2 PTK6 RIPK1 RIPK2 RIPK3 RPS6KA2 RPS6KA3 RPS6KA5 RPS6KB2 SIK2 SRC SRPK1 SRPK2 STK11 STK4 SYK TAOK1 TNK2 TYK2 ULK1 ULK2 VRK3 WEE1 WNK4

Column: Table2.xlsx-Unique_upstream_kinases-Upstream_kinase
Genes (80): AKT1 AKT2 ATM ATR BRSK1 CAMK2A CDK1 CDK12 CDK15 CDK19 CDK2 CDK20 CDK5 CDK7 CDK9 CHEK1 CHEK2 CSK CSNK1A1 CSNK1G2 CSNK2A1 DAPK1 DAPK2 DYRK1A EGFR FGFR1 FGFR4 FGR FYN GSK3A GSK3B HCK ILK JAK2 LCK MAP3K11 MAP3K5 MAP3K6 MAP4K1 MAPK1 MAPK11 MAPK12 MAPK14 MAPK3 MAPKAPK2 MAPKAPK5 MATK MTOR NUAK2 PAK1 PDGFRB PDPK1 PIM1 PKD1 PLK1 PRKAA1 PRKAA2 PRKACA PRKCA PRKCD PRKCH PRKCQ PRKCZ PRKD1 PRKD2 PTK6 RET RIPK2 RIPK3 ROR1 RPS6KA1 RPS6KA2 RPS6KA3 RPS6KB1 SGK1 SIK2 SRC STK24 STK4 TYK2

Column: Table3.xlsx-Supp_table_3-Gene_Symbol
Genes (248): AAK1 ABL1 ABL2 AKT1 AKT2 AKT3 ARAF AURKA AURKB AXL BMP2K BMPR2 BRAF BRSK1 BRSK2 BTK BUB1 CAMK2A CAMK2B CAMK2D CAMK2G CAMK4 CAMKK1 CAMKK2 CDC42BPA CDC42BPB CDC42BPG CDC7 CDK1 CDK11A CDK11B CDK12 CDK13 CDK14 CDK16 CDK17 CDK18 CDK2 CDK5 CDK6 CDK7 CDK9 CDKL5 CHEK1 CILK1 CIT CLK1 CLK4 CSNK1A1 CSNK1D CSNK1E CSNK1G2 DAPK3 DCLK1 DCLK2 DDR1 DYRK1A DYRK2 EGFR EIF2AK3 EIF2AK4 EPHA2 EPHA3 EPHA5 EPHB1 EPHB2 EPHB3 EPHB4 ERBB2 ERBB4 FER FES FGFR1 FGFR4 FGR FLT4 FRK FYN GAK GRK2 GSK3A GSK3B HCK HIPK1 HIPK2 IGF1R INSR IRAK1 IRAK3 IRAK4 JAK1 KALRN KSR1 LATS1 LATS2 LCK LIMK2 LMTK2 LRRK2 LYN MAP2K1 MAP2K2 MAP2K7 MAP3K1 MAP3K10 MAP3K11 MAP3K12 MAP3K2 MAP3K20 MAP3K21 MAP3K3 MAP3K5 MAP3K7 MAP4K1 MAP4K2 MAP4K3 MAP4K5 MAPK1 MAPK10 MAPK14 MAPK3 MAPK6 MAPK7 MAPK8 MAPKAPK2 MAPKAPK3 MAPKAPK5 MARK1 MARK2 MARK3 MARK4 MAST1 MAST2 MAST3 MASTL MELK MET MINK1 MKNK1 MST1R MYLK NEK1 NEK2 NEK4 NEK6 NEK7 NEK9 NRBP1 NUAK1 OBSCN OXSR1 PAK1 PAK2 PAK4 PAK5 PAK6 PASK PBK PDGFRA PDPK1 PEAK1 PIK3R4 PKMYT1 PKN1 PKN2 PKN3 PLK1 PLK2 PLK4 PRAG1 PRKAA1 PRKAA2 PRKACA PRKACB PRKCA PRKCB PRKCD PRKCE PRKCG PRKCH PRKCI PRKCQ PRKD1 PRKD2 PRKD3 PRP4K PTK2 PTK2B PTK7 RIPK1 RIPK2 RIPK3 ROCK1 ROCK2 RPS6KA1 RPS6KA2 RPS6KA3 RPS6KA4 RPS6KA5 RPS6KA6 RPS6KB2 RPS6KC1 SCYL1 SCYL2 SCYL3 SIK1 SIK2 SLK SNRK SPEG SRC SRPK1 SRPK2 STK10 STK24 STK26 STK3 STK32C STK33 STK38 STK39 STK4 SYK TAOK1 TAOK2 TAOK3 TBK1 TEC TGFBR2 TLK1 TLK2 TNIK TNK1 TNK2 TRIO TTK TYK2 ULK1 ULK2 ULK3 VRK3 WEE1 WNK1 WNK2 WNK3 WNK4 YES1 ZAP70

Column: Table3.xlsx-Supp_table_3-ptmdb_coreg_kinases
Genes (19): AURKB BLVRA BRSK1 CDK2 CDK20 CDK3 CDK7 CHEK2 CSNK2A1 MTOR PBK PDGFRB PDK1 PDPK1 RPS6KA1 SGK1 STK10 STK4 ZAP70

Column: Table3.xlsx-Supp_table_3-ptmdb_maxcoreg_kinase
Genes (30): ATM AURKB BLVRA BRSK1 CAMK1 CDK1 CDK2 CDK20 CDK3 CDK7 CHEK2 CSNK2A1 CSNK2B JAK2 LRRK2 MAP2K2 MAP2K3 MAPK1 MTOR PBK PDGFRB PDK1 PDPK1 PRKCG RPS6KA1 SGK1 STK10 STK4 WEE1 ZAP70

Column: Table4.xlsx-Supp_table_4-GENE
Genes (447): AAK1 ABL1 ABL2 ACVR1 ACVR1B ACVR2A ACVR2B ACVRL1 AKT1 AKT2 AKT3 AMHR2 ANKK1 ARAF AURKA AURKB AURKC AXL BLK BMP2K BMPR1A BMPR1B BMPR2 BMX BRAF BRSK1 BRSK2 BTK BUB1 CAMK1 CAMK1D CAMK1G CAMK2A CAMK2B CAMK2D CAMK2G CAMK4 CAMKK1 CAMKK2 CAMKV CASK CDC42BPA CDC42BPB CDC42BPG CDC7 CDK1 CDK10 CDK11A CDK11B CDK12 CDK13 CDK14 CDK15 CDK16 CDK17 CDK18 CDK19 CDK2 CDK3 CDK4 CDK5 CDK6 CDK7 CDK8 CDK9 CDKL1 CDKL2 CDKL5 CHEK1 CHEK2 CHUK CILK1 CIT CLK1 CLK2 CLK3 CLK4 CSF1R CSK CSNK1A1 CSNK1A1L CSNK1D CSNK1E CSNK1G1 CSNK1G2 CSNK1G3 CSNK2A1 CSNK2A2 CSNK2A3 DAPK1 DAPK2 DAPK3 DCLK1 DCLK2 DCLK3 DDR1 DDR2 DMPK DSTYK DYRK1A DYRK1B DYRK2 DYRK3 DYRK4 EGFR EIF2AK1 EIF2AK2 EIF2AK3 EIF2AK4 EPHA1 EPHA10 EPHA2 EPHA3 EPHA4 EPHA5 EPHA6 EPHA7 EPHA8 EPHB1 EPHB2 EPHB3 EPHB4 ERBB2 ERBB3 ERBB4 ERN1 ERN2 FER FES FGFR1 FGFR2 FGFR3 FGFR4 FGR FLT1 FLT3 FLT4 FRK FYN GAK GRK1 GRK2 GRK3 GRK4 GRK5 GRK6 GRK7 GSK3A GSK3B GUCY2C GUCY2D GUCY2F HCK HIPK1 HIPK2 HIPK3 HIPK4 HUNK IGF1R IKBKB IKBKE ILK INSR INSRR IRAK1 IRAK2 IRAK3 IRAK4 ITK JAK1 JAK2 JAK3 KALRN KDR KIT KSR1 KSR2 LATS1 LATS2 LCK LIMK1 LIMK2 LMTK1 LMTK2 LMTK3 LRRK1 LRRK2 LTK LYN MAP2K1 MAP2K2 MAP2K3 MAP2K4 MAP2K5 MAP2K6 MAP2K7 MAP3K1 MAP3K10 MAP3K11 MAP3K12 MAP3K13 MAP3K14 MAP3K15 MAP3K19 MAP3K2 MAP3K20 MAP3K21 MAP3K3 MAP3K5 MAP3K6 MAP3K7 MAP3K8 MAP4K1 MAP4K2 MAP4K3 MAP4K4 MAP4K5 MAPK1 MAPK10 MAPK11 MAPK12 MAPK13 MAPK14 MAPK15 MAPK3 MAPK4 MAPK6 MAPK7 MAPK8 MAPK9 MAPKAPK2 MAPKAPK3 MAPKAPK5 MARK1 MARK2 MARK3 MARK4 MAST1 MAST2 MAST3 MAST4 MASTL MATK MELK MERTK MET MINK1 MKNK1 MKNK2 MLKL MOK MST1R MUSK MYLK MYLK2 MYLK3 MYO3A MYO3B NEK1 NEK11 NEK2 NEK3 NEK4 NEK5 NEK6 NEK7 NEK8 NEK9 NLK NPR1 NPR2 NRBP1 NRBP2 NRK NTRK1 NTRK2 NTRK3 NUAK1 NUAK2 OBSCN OXSR1 PAK1 PAK2 PAK3 PAK4 PAK5 PAK6 PASK PBK PDGFRA PDGFRB PDIK1L PDK1 PDPK1 PEAK1 PHKG1 PHKG2 PIK3R4 PIM1 PIM2 PIM3 PINK1 PKMYT1 PKN1 PKN2 PKN3 PLK1 PLK2 PLK3 PLK4 PNCK PRAG1 PRKAA1 PRKAA2 PRKACA PRKACB PRKACG PRKCA PRKCB PRKCD PRKCE PRKCG PRKCH PRKCI PRKCQ PRKCZ PRKD1 PRKD2 PRKD3 PRKG1 PRKG2 PRKX PRP4K PTK2 PTK2B PTK6 PTK7 RAF1 RET RIPK1 RIPK2 RIPK3 RIPK4 RNASEL ROCK1 ROCK2 ROR1 ROR2 ROS1 RPS6KA1 RPS6KA2 RPS6KA3 RPS6KA4 RPS6KA5 RPS6KA6 RPS6KB1 RPS6KB2 RPS6KC1 RPS6KL1 RSKR RYK SBK3 SCYL1 SCYL2 SCYL3 SGK1 SGK2 SGK3 SIK1 SIK2 SIK3 SLK SNRK SPEG SRC SRMS SRPK1 SRPK2 SRPK3 STK10 STK11 STK17A STK17B STK24 STK25 STK26 STK3 STK31 STK32A STK32B STK32C STK33 STK35 STK36 STK38 STK38L STK39 STK4 STKLD1 STRADA STRADB STYK1 SYK TAOK1 TAOK2 TAOK3 TBCK TBK1 TEC TEK TESK1 TESK2 TEX14 TGFBR1 TGFBR2 TIE1 TLK1 TLK2 TNIK TNK1 TNK2 TRIB2 TRIB3 TRIO TSSK4 TTBK1 TTBK2 TTK TXK TYK2 TYRO3 UHMK1 ULK1 ULK2 ULK3 ULK4 VRK1 VRK2 VRK3 WEE1 WEE2 WNK1 WNK2 WNK3 WNK4 YES1 ZAP70

Column: Table1.xlsx-Supp_table_1-GENE_1; Table5.xlsx-Supp_table_5-Kinase_domain_over_sequence_length_0_indicates_those_kinases_lack_a_characterized_protein_kinase_domain
Genes (536): AAK1 ABL1 ABL2 ABR ACVR1 ACVR1B ACVR2A ACVR2B ACVRL1 ADCK1 ADCK2 ADCK5 AKT1 AKT2 AKT3 ALK ALPK1 ALPK2 ALPK3 AMHR2 ANKK1 ARAF ATM ATR AURKA AURKB AURKC AXL BAZ1A BAZ1B BCKDK BCR BLK BLVRA BMP2K BMPR1A BMPR1B BMPR2 BMX BRAF BRD2 BRD3 BRD4 BRDT BRSK1 BRSK2 BTK BUB1 BUB1B CAMK1 CAMK1D CAMK1G CAMK2A CAMK2B CAMK2D CAMK2G CAMK4 CAMKK1 CAMKK2 CAMKV CASK CDC42BPA CDC42BPB CDC42BPG CDC7 CDK1 CDK10 CDK11A CDK11B CDK12 CDK13 CDK14 CDK15 CDK16 CDK17 CDK18 CDK19 CDK2 CDK20 CDK3 CDK4 CDK5 CDK6 CDK7 CDK8 CDK9 CDKL1 CDKL2 CDKL3 CDKL5 CERT1 CHEK1 CHEK2 CHUK CILK1 CIT CLK1 CLK2 CLK3 CLK4 COQ8A CSF1R CSK CSNK1A1 CSNK1A1L CSNK1D CSNK1E CSNK1G1 CSNK1G2 CSNK1G3 CSNK2A1 CSNK2A2 CSNK2A3 DAPK1 DAPK2 DAPK3 DCLK1 DCLK2 DCLK3 DDR1 DDR2 DMPK DSTYK DYRK1A DYRK1B DYRK2 DYRK3 DYRK4 EEF2K EGFR EIF2AK1 EIF2AK2 EIF2AK3 EIF2AK4 EPHA1 EPHA10 EPHA2 EPHA3 EPHA4 EPHA5 EPHA6 EPHA7 EPHA8 EPHB1 EPHB2 EPHB3 EPHB4 EPHB6 ERBB2 ERBB3 ERBB4 ERN1 ERN2 FAM20A FAM20B FAM20C FASTK FER FES FGFR1 FGFR2 FGFR3 FGFR4 FGR FJX1 FLT1 FLT3 FLT4 FRK FYN GAK GASK1A GASK1B GRK1 GRK2 GRK3 GRK4 GRK5 GRK6 GRK7 GSK3A GSK3B GTF2F1 GUCY2C GUCY2D GUCY2F HASPIN HCK HIPK1 HIPK2 HIPK3 HIPK4 HUNK IGF1R IKBKB IKBKE ILK INSR INSRR IRAK1 IRAK2 IRAK3 IRAK4 ITK JAK1 JAK2 JAK3 KALRN KDR KIT KSR1 KSR2 LATS1 LATS2 LCK LIMK1 LIMK2 LMTK1 LMTK2 LMTK3 LRRK1 LRRK2 LTK LYN MAK MAP2K1 MAP2K2 MAP2K3 MAP2K4 MAP2K5 MAP2K6 MAP2K7 MAP3K1 MAP3K10 MAP3K11 MAP3K12 MAP3K13 MAP3K14 MAP3K15 MAP3K19 MAP3K2 MAP3K20 MAP3K21 MAP3K3 MAP3K4 MAP3K5 MAP3K6 MAP3K7 MAP3K8 MAP3K9 MAP4K1 MAP4K2 MAP4K3 MAP4K4 MAP4K5 MAPK1 MAPK10 MAPK11 MAPK12 MAPK13 MAPK14 MAPK15 MAPK3 MAPK4 MAPK6 MAPK7 MAPK8 MAPK9 MAPKAPK2 MAPKAPK3 MAPKAPK5 MARK1 MARK2 MARK3 MARK4 MAST1 MAST2 MAST3 MAST4 MASTL MATK MELK MERTK MET MINK1 MKNK1 MKNK2 MLKL MOK MOS MST1R MTOR MUSK MYLK MYLK2 MYLK3 MYO3A MYO3B NEK1 NEK10 NEK11 NEK2 NEK3 NEK4 NEK5 NEK6 NEK7 NEK8 NEK9 NIM1K NLK NME1 NME2 NME3 NME4 NME5 NME6 NME7 NME8 NME9 NPR1 NPR2 NRBP1 NRBP2 NRK NTRK1 NTRK2 NTRK3 NUAK1 NUAK2 OBSCN OXSR1 PAK1 PAK2 PAK3 PAK4 PAK5 PAK6 PAN3 PASK PBK PDGFRA PDGFRB PDIK1L PDK1 PDK2 PDK3 PDK4 PDPK1 PEAK1 PEAK3 PHKG1 PHKG2 PIK3CA PIK3CB PIK3CD PIK3CG PIK3R4 PIM1 PIM2 PIM3 PINK1 PKDCC PKMYT1 PKN1 PKN2 PKN3 PLK1 PLK2 PLK3 PLK4 PNCK PRAG1 PRKAA1 PRKAA2 PRKACA PRKACB PRKACG PRKCA PRKCB PRKCD PRKCE PRKCG PRKCH PRKCI PRKCQ PRKCZ PRKD1 PRKD2 PRKD3 PRKDC PRKG1 PRKG2 PRKX PRP4K PSKH1 PSKH2 PTK2 PTK2B PTK6 PTK7 PXK RAF1 RET RIOK1 RIOK2 RIOK3 RIPK1 RIPK2 RIPK3 RIPK4 RNASEL ROCK1 ROCK2 ROR1 ROR2 ROS1 RPS6KA1 RPS6KA2 RPS6KA3 RPS6KA4 RPS6KA5 RPS6KA6 RPS6KB1 RPS6KB2 RPS6KC1 RPS6KL1 RSKR RYK SBK1 SBK3 SCYL1 SCYL2 SCYL3 SGK1 SGK2 SGK3 SIK1 SIK2 SIK3 SLK SMG1 SNRK SPEG SRC SRMS SRPK1 SRPK2 SRPK3 STK10 STK11 STK16 STK17A STK17B STK24 STK25 STK26 STK3 STK31 STK32A STK32B STK32C STK33 STK35 STK36 STK38 STK38L STK39 STK4 STK40 STKLD1 STRADA STRADB STYK1 SYK TAF1 TAF1L TAOK1 TAOK2 TAOK3 TBCK TBK1 TEC TEK TESK1 TESK2 TEX14 TGFBR1 TGFBR2 TIE1 TLK1 TLK2 TNIK TNK1 TNK2 TNNI3K TP53RK TRIB1 TRIB2 TRIB3 TRIM24 TRIM28 TRIM33 TRIM66 TRIO TRPM6 TRPM7 TRRAP TSSK1B TSSK2 TSSK3 TSSK4 TTBK1 TTBK2 TTK TTN TXK TYK2 TYRO3 UHMK1 ULK1 ULK2 ULK3 ULK4 VRK1 VRK2 VRK3 WEE1 WEE2 WHR1 WNK1 WNK2 WNK3 WNK4 YES1 ZAP70

Column: Table1.xlsx-Supp_table_1-PROTEIN
Genes (421): AAK1 ABR ACVR1 ACVR1B ACVR2A ACVR2B ADCK1 ADCK2 ADCK5 ALK AMHR2 ANKK1 ARAF ATM ATR AURKB AURKC AXL BAZ1A BAZ1B BCKDK BLK BLVRA BMP2K BMPR1A BMPR1B BMPR2 BRAF BRD2 BRD3 BRD4 BRDT BRSK1 BRSK2 BUB1 BUB1B CAMK1D CAMK1G CAMK2A CAMK2B CAMK2D CAMK2G CAMK4 CAMKK1 CAMKK2 CAMKV CASK CDC42BPA CDC42BPB CDC42BPG CDC7 CDK1 CDK10 CDK11A CDK11B CDK12 CDK13 CDK14 CDK15 CDK16 CDK17 CDK18 CDK19 CDK2 CDK20 CDK3 CDK4 CDK5 CDK6 CDK7 CDK8 CDK9 CDKL1 CDKL2 CDKL3 CDKL5 CERT1 CHUK CILK1 CIT CLK1 CLK2 CLK3 CLK4 COQ8A CSF1R CSK CSNK2A1 CSNK2A2 CSNK2A3 DAPK1 DAPK2 DAPK3 DCLK1 DCLK2 DCLK3 DDR1 DDR2 DSTYK DYRK1A DYRK1B DYRK2 DYRK3 DYRK4 EEF2K EGFR EIF2AK1 EIF2AK2 EIF2AK3 EIF2AK4 ERBB2 ERBB3 ERBB4 ERN1 FAM20A FAM20B FAM20C FASTK FGFR1 FGFR2 FGFR3 FGFR4 FGR FJX1 FLT1 FLT3 FLT4 FRK GAK GASK1A GASK1B GCK GRK1 GRK2 GRK3 GRK4 GRK5 GRK6 GRK7 GSK3A GSK3B GTF2F1 GUCY2C GUCY2D GUCY2F HIPK1 HIPK2 HIPK3 HIPK4 HUNK IGF1R IKBKB IKBKE ILK INSR INSRR IRAK1 IRAK2 IRAK3 IRAK4 ITK JAK1 JAK2 JAK3 KALRN KDR KSR1 KSR2 LATS1 LATS2 LIMK1 LIMK2 LRRK1 LRRK2 LTK LYN MAK MAP2K1 MAP2K2 MAP2K3 MAP2K4 MAP2K5 MAP2K6 MAP2K7 MAP3K1 MAP3K10 MAP3K11 MAP3K13 MAP3K15 MAP3K19 MAP3K2 MAP3K20 MAP3K21 MAP3K3 MAP3K4 MAP3K5 MAP3K6 MAP3K9 MAP4K1 MAP4K4 MAP4K5 MAPK1 MAPK10 MAPK11 MAPK15 MAPK3 MAPK7 MAPK8 MAPK9 MAPKAPK2 MAPKAPK3 MAPKAPK5 MARK1 MARK2 MARK3 MARK4 MAST1 MAST2 MAST3 MAST4 MASTL MATK MELK MINK1 MLKL MOK MOS MST1 MUSK MYLK MYLK2 MYLK3 MYO3A MYO3B NEK1 NEK10 NEK11 NEK2 NEK3 NEK4 NEK5 NEK6 NEK7 NEK8 NEK9 NIM1K NLK NME1 NME2 NME3 NME4 NME5 NME6 NME7 NME8 NME9 NRBP1 NRBP2 NRK OBSCN OSR1 PAK1 PAK2 PAK3 PAK4 PAK5 PAK6 PAN3 PASK PBK PDGFRA PDGFRB PDIK1L PDK1 PDK2 PEAK1 PEAK3 PHKG1 PHKG2 PIK3CA PIK3CB PIK3CD PIK3CG PIK3R4 PINK1 PKDCC PKN1 PKN2 PKN3 PLK1 PLK2 PLK3 PLK4 PRAG1 PRKACA PRKACB PRKCA PRKCB PRKCD PRKCE PRKCG PRKCI PRKD1 PRKD2 PRKD3 PRKDC PRKG1 PRKG2 PRKX PSKH1 PSKH2 PTK2 PTK7 RAF1 RIOK1 RIOK2 RIOK3 RIPK1 RIPK2 RIPK3 RIPK4 RNASEL ROCK1 ROCK2 ROR1 ROR2 ROS1 RPS6KA2 RPS6KA3 RPS6KA4 RPS6KA5 RPS6KA6 RPS6KC1 RPS6KL1 RSKR RYK SBK1 SBK3 SCYL1 SCYL2 SCYL3 SGK1 SGK2 SGK3 SIK2 SIK3 SLK SMG1 SNRK SPEG SRMS SRPK1 SRPK2 SRPK3 STK10 STK11 STK17A STK17B STK24 STK25 STK26 STK3 STK31 STK32A STK32B STK32C STK33 STK35 STK38L STK40 STKLD1 STRADA STYK1 TAF1 TAF1L TAOK2 TBCK TBK1 TEC TEK TESK1 TESK2 TEX14 TGFBR1 TGFBR2 TIE1 TLK1 TLK2 TNIK TNK1 TNNI3K TP53RK TRIM24 TRIM28 TRIM33 TRIM66 TRIO TRRAP TSSK1B TSSK2 TSSK3 TSSK4 TTBK1 TTBK2 TTK TXK UHMK1 ULK1 ULK2 ULK3 ULK4 VRK1 VRK2 VRK3 WEE2 WNK1 WNK2 WNK3 WNK4 YES1 ZAP70

Column: Table5.xlsx-Phospho_Seq_Variants-kinase_id
Genes (500): AAK1 ABL1 ABL2 ABR ACVR1 ACVR1B ACVR2A ACVRL1 ADCK2 ADCK5 AKT1 AKT2 AKT3 ALK ALPK1 ALPK2 ALPK3 AMHR2 ANKK1 ARAF ATM ATR AURKA AURKB AXL BAZ1A BAZ1B BCKDK BCR BLK BLVRA BMP2K BMPR1A BMPR1B BMPR2 BMX BRAF BRD2 BRD3 BRD4 BRDT BRSK1 BRSK2 BTK BUB1 BUB1B CAMK1 CAMK1D CAMK2A CAMK2B CAMK2D CAMK2G CAMK4 CAMKK1 CAMKK2 CAMKV CASK CDC42BPA CDC42BPB CDC42BPG CDC7 CDK1 CDK10 CDK11A CDK11B CDK12 CDK13 CDK14 CDK15 CDK16 CDK17 CDK18 CDK19 CDK2 CDK20 CDK3 CDK4 CDK5 CDK6 CDK7 CDK8 CDK9 CDKL1 CDKL2 CDKL3 CDKL5 CERT1 CHEK1 CHEK2 CHUK CILK1 CIT CLK1 CLK2 CLK3 CLK4 CSF1R CSK CSNK1A1 CSNK1D CSNK1E CSNK1G1 CSNK1G2 CSNK1G3 CSNK2A1 CSNK2A2 CSNK2A3 DAPK1 DAPK2 DAPK3 DCLK1 DCLK2 DCLK3 DDR1 DDR2 DSTYK DYRK1A DYRK1B DYRK2 DYRK3 DYRK4 EEF2K EGFR EIF2AK1 EIF2AK2 EIF2AK3 EIF2AK4 EPHA1 EPHA2 EPHA3 EPHA4 EPHA5 EPHA7 EPHA8 EPHB1 EPHB2 EPHB3 EPHB4 EPHB6 ERBB3 ERBB4 ERN1 ERN2 FAM20B FAM20C FASTK FER FES FGFR1 FGFR2 FGFR3 FGFR4 FGR FLT1 FLT3 FLT4 FRK FYN GAK GASK1B GRK2 GRK3 GRK4 GRK5 GRK6 GSK3A GSK3B GTF2F1 GUCY2C GUCY2D GUCY2F HASPIN HCK HIPK1 HIPK2 HIPK3 HIPK4 HUNK IGF1R IKBKB IKBKE ILK INSR INSRR IRAK1 IRAK2 IRAK3 IRAK4 ITK JAK1 JAK2 JAK3 KALRN KDR KIT KSR1 KSR2 LATS1 LATS2 LCK LIMK1 LIMK2 LMTK1 LMTK2 LRRK1 LRRK2 LTK LYN MAP2K1 MAP2K2 MAP2K3 MAP2K4 MAP2K5 MAP2K6 MAP2K7 MAP3K1 MAP3K10 MAP3K11 MAP3K12 MAP3K13 MAP3K14 MAP3K15 MAP3K19 MAP3K2 MAP3K20 MAP3K21 MAP3K3 MAP3K4 MAP3K5 MAP3K6 MAP3K7 MAP3K8 MAP3K9 MAP4K1 MAP4K2 MAP4K3 MAP4K4 MAP4K5 MAPK1 MAPK10 MAPK11 MAPK12 MAPK13 MAPK14 MAPK3 MAPK4 MAPK6 MAPK7 MAPK8 MAPK9 MAPKAPK2 MAPKAPK3 MAPKAPK5 MARK1 MARK2 MARK3 MARK4 MAST1 MAST2 MAST3 MAST4 MASTL MATK MELK MERTK MET MINK1 MKNK1 MKNK2 MLKL MOK MOS MST1R MTOR MUSK MYLK MYLK2 MYLK3 MYO3A MYO3B NEK1 NEK11 NEK2 NEK3 NEK4 NEK6 NEK7 NEK9 NIM1K NLK NME1 NME2 NME3 NME4 NME5 NME6 NME7 NME8 NPR1 NPR2 NRBP1 NRBP2 NRK NTRK1 NTRK2 NTRK3 NUAK1 NUAK2 OBSCN OXSR1 PAK1 PAK2 PAK3 PAK4 PAK5 PAK6 PAN3 PASK PBK PDGFRA PDGFRB PDIK1L PDK1 PDK2 PDK3 PDPK1 PEAK1 PEAK3 PHKG2 PIK3CA PIK3CB PIK3CD PIK3CG PIK3R4 PIM1 PIM2 PIM3 PINK1 PKMYT1 PKN1 PKN2 PKN3 PLK1 PLK2 PLK3 PLK4 PNCK POMK PRAG1 PRKAA1 PRKAA2 PRKACA PRKACB PRKACG PRKCA PRKCB PRKCD PRKCE PRKCG PRKCH PRKCI PRKCQ PRKCZ PRKD1 PRKD2 PRKD3 PRKDC PRKG1 PRKG2 PRKX PSKH1 PTK2 PTK2B PTK6 PTK7 PXK RAF1 RET RIOK1 RIOK2 RIOK3 RIPK1 RIPK2 RIPK3 RIPK4 RNASEL ROCK1 ROCK2 ROR1 ROR2 ROS1 RPS6KA1 RPS6KA2 RPS6KA3 RPS6KA4 RPS6KA5 RPS6KA6 RPS6KB1 RPS6KB2 RPS6KC1 RYK SBK3 SCYL1 SCYL2 SCYL3 SGK1 SGK2 SGK3 SIK1 SIK2 SIK3 SLK SMG1 SNRK SPEG SRC SRMS SRPK1 SRPK2 SRPK3 STK10 STK11 STK17A STK17B STK24 STK25 STK26 STK3 STK31 STK32B STK32C STK33 STK35 STK36 STK38 STK38L STK39 STK4 STK40 STRADA STRADB STYK1 SYK TAF1 TAF1L TAOK1 TAOK2 TAOK3 TBCK TBK1 TEC TEK TESK1 TESK2 TEX14 TGFBR1 TGFBR2 TLK1 TLK2 TNIK TNK1 TNK2 TP53RK TRIB2 TRIB3 TRIM24 TRIM28 TRIM33 TRIM66 TRIO TRPM6 TRPM7 TRRAP TSSK1B TSSK2 TSSK4 TSSK6 TTBK1 TTBK2 TTK TTN TXK TYK2 TYRO3 UHMK1 ULK1 ULK2 ULK3 ULK4 VRK1 VRK2 VRK3 WEE1 WEE2 WNK1 WNK2 WNK3 WNK4 YES1 ZAP70
